Paper: PMC8365368
Source: Rummagene, which extracts columns of genes from supplementary tables. Genes are given as human symbols even where the study used another organism, and not in the table's order.

Column: main.nxml--Proteins
Caption: diseases showed a significantly higher pathogenicity in PTMs not affected by a disease variant (**Table 1**)  Associations between PTM types and genetic diseases where there is significant higher pathogenicity in the alteration of modified sites of the same type but not affected by the disease variants and other PTM sitesKIAA1652,LMNA,MYH6,MYH7MYH6,MYH7,RYR2,TPM1CREBBP,EP300KIAA0723,LMNAPTENMYH6,MYH7MYH7MYH6GFAPDESF10SMC1AKRT6BVCPGLUD1DNM1LCDKN1BITGA2BINSISNPROS1APCBACH1,ESR1ACTB, ACTG1TUBB3LMNAESCO2EGFR, ERBB2,MAP2K1BRCA2,FANCI,SLX4BRAF,MAP2K1,MAP2K2ADAR,NPAS1,RNASEH2A,RNASEH2BDDX3X
Genes (20): APC, CDKN1B, DDX3X, DES, DNM1L, ESCO2, F10, GFAP, GLUD1, INS, ITGA2B, KRT6B, LMNA, MYH6, MYH7, PROS1, PTEN, SMC1A, TUBB3, VCP

Column: mmc5.xls-Ac-Unnamed_2
Caption: which deletion may produce disease-related phenotypes, with 18.9% of sites showing significant pathogenicity. See **Table S17**  Table S17. Evaluation of the pathogenicity of nsSNVs in PTM sites in the context of associations between PTM types and genetic diseases, related to Figure 6BGrouped by PTM type and genetic disease associated, we show the PTM sites (protein and position), the Polyphen2 score as the mean of the scores of 5 random in silico nsSNVs, and its relative pathogenicity score (rps), which represents the percentile within the reference distribution of Polyphen2 scores built by 5 random nsSNVs in same type of PTM types outside the proteins involved in the disease. Last column shows entries, separated by semicolon, of the variants in the database BioMuta that collects nsSNVs associated with cancer
Genes (43): ACADL, ACADVL, ACAT1, ACTB, ASS1, CAVIN1, CDKN1C, CREBBP, CTNNA3, DES, EP300, FHL2, GFAP, GLDC, GLUD1, HADHA, HADHB, HBA2, HBB, KRT16, KRT5, KRT6A, LDHB, LMNA, MATR3, MYH6, MYH7, MYL2, NEBL, NEXN, OAT, OTC, OXCT1, PTEN, RARS1, SDHA, SKI, SLC25A1, TALDO1, TNNC1, TUBA1A, TXNRD2, VCL

Column: mmc5.xls-Me-Gene_Symbol
Genes (18): ACTB, ACTC1, BAG3, CRYAB, DES, FUS, GLUD1, KRT2, KRT5, KRT6A, KRT6B, LMNA, NEBL, TARDBP, TMEM43, VAPB, VCL, VCP

Column: mmc5.xls-NG-Gene_Symbol
Genes (10): ABCA4, ACE, AGT, CD96, GBA1, HBA2, SERPINC1, SOD1, TPP1, VWF

Column: mmc5.xls-Ph-Gene_Symbol
Genes (65): ACTB, ACTC1, ACTG1, ACTN2, AKAP9, ALPP, ANG, ANK2, APC, BACH1, BAG3, BRAF, BRCA2, CALML3, CBL, CHMP2B, CRYAB, DES, DSG2, EMD, ESR1, FHL2, FUS, GATAD1, HRAS, ILK, KCNJ5, KRT16, KRT17, KRT6A, LMNA, LRWD1, MAP2K1, MAP2K2, MATR3, MYBPC3, MYH6, MYH7, MYL2, MYLK2, MYOM1, MYOZ2, NEBL, NEXN, OPTN, PALB2, PFN1, PRKAG2, PSEN2, RBM20, SCN5A, SHOC2, SOD1, TARDBP, TCAP, TNNC1, TP53, TUBA1A, TUBA4A, TUBB4A, TXNRD2, VCL, VCP, WRAP53, ZHX2

Column: mmc5.xls-SUMO-Gene_Symbol
Genes (9): ERCC4, ESCO2, ESR1, FANCI, KLK3, LMNA, SLX4, TP53, TUBA1A

Column: mmc5.xls-Ub-Gene_Symbol
Genes (42): ADA, ADAR, BRAF, BRCA2, CAVIN1, DDB2, DDX3X, DKC1, EPCAM, ERCC2, ERCC3, ERCC4, FANCA, FANCF, FANCI, GLUD1, HRAS, KRT16, KRT17, KRT6A, LDHB, LMNA, MAD2L2, MAP2K1, MAP2K2, MFN2, MLH1, MSH2, NPAS1, PMS2, POLH, PRKAR1A, RNASEH2A, RNASEH2B, RTEL1, SLX4, TPM3, TUBA1A, TUBB3, TUBB4A, XPC, YARS1
